Paper: PMC8640055
Gene lists read by software from the paper's tables and supplementary files (Rummagene). Names were converted to human gene symbols, whatever the organism studied; row order is not kept.

Column: 41598_2021_Article_2432.nxml--Method_2
Caption: the predictions made by Node2Vec/GCN and MatchMaker models using three different methods. For Method **1**  Drugs that were selected for testing using three methods based on GCN analysis and MatchMaker predictionsTargetIRAK4TARS2UGGT2CD46ADAM15HEPACAMMOGS
Genes (9): COMT PADI4 PRKACA SLC25A21 ABCA1 DNMT1 CACNA1C ITGB2 POLA1

Column: 41598_2021_Article_2432.nxml--Unnamed_3
Genes (7): TARS2 CD46 MOGS UGGT2 HEPACAM IRAK4 ADAM15
